Paper: PMC12827103 (part 3 of 5)
Gene lists read by software from the paper's tables and supplementary files (Rummagene). Names were converted to human gene symbols, whatever the organism studied; row order is not kept.

Column: Table_5.xlsx-Sheet5-Symbol
Genes (1662): HOXB6, KRT17, CLTC, IL11RA, HPCAL1, OTOG, LRP4, KCNAB1, TFAP2C, IQCH, CDS1, KLHDC8B, SMAP2, TCF7L2, MSI2, HTR2C, SHC4, LZTS1, PON1, ZDHHC23, GRAMD2A, WDR27, OR52I2, TRAF3, STKLD1, PDE1A, SNX16, TTC27, LGALS8, CCNI2, KLHL41, RIPOR1, HTRA1, KAZN, TDRD5, PRDM5, RALGPS1, ADAM32, SLC16A4, PIK3R1, SLC38A11, MET, RPS25, VWA2, GPC3, SKI, RAPGEF4, P3H1, MOB3B, ABLIM3, PYROXD1, WDFY4, MPZL2, LCMT1, MOGAT1, C1QTNF5, FNDC4, CMTM7, TH, LPIN1, FNDC10, CFAP69, ROS1, PTPN11, UHMK1, TICRR, EPHB1, STXBP5, CFTR, GNAO1, BANK1, DYSF, TRPC5, DHRS3, MED26, FGF8, SVOP, EOMES, FHOD3, SLC22A3, HOXC8, FBXO43, C1QTNF12, GCM1, B3GAT1, IGSF10, MYH7B, ANKS4B, AKTIP, SPECC1, ANXA4, PCLO, DMRT1, BMP1, TDRD15, FHAD1, CBX7, SLC43A3, POU4F3, UBE3D, CCR5, CDCA7, CELSR2, CERCAM, DOK5, GALR3, CBS, GAS6, ADGRB1, ENO4, KCTD7, SLC15A5, INPP5J, CHRM5, ANK3, MASTL, C18orf63, FA2H, EIPR1, IRAG2, TMEM171, TSHZ3, NELL1, RGCC, RASL11A, VOPP1, MIEF2, MMRN1, CPAP, TPH2, LASP1, RNF128, NECTIN4, SLC35G1, STK25, CYP11A1, ARID5B, CDK8, TLX3, ATOH8, KRT23, GPR17, SKP2, BTG4, ANGPTL4, CRTAC1, FASN, NCKAP5, PLA2G12A, CERKL, SPTLC3, GYG2, KCNS3, BGLAP, TOX3, DRD3, RBM20, GALNT17, VRK1, CORO2B, FGF16, SLC35F2, SLC15A2, HOMER2, MAN2A2, MAP7, ARSI, LDB3, SLC19A2, NPAS3, INO80D, FMNL2, GNAZ, SLC4A8, AGR2, SPON1, FBN1, NYAP2, RAB32, CHRNA1, ASIC1, NEK6, RAD51B, HOXC9, RAB11B, SYNPO2L, MYL2, FGF13, DNM1, OR14J1, NOS1, CCBE1, LRRC49, MSANTD3, RHNO1, MGAM, BHLHE41, ENTPD2, GRID2IP, MFAP5, RNF169, ECT2, CITED2, PRPH, KLHL1, C5orf47, NLRC3, NTSR1, MTMR11, ZSWIM3, SCD5, HTR1D, GAL3ST2, MRC1, ENPP3, CA9, PIGO, HHIPL2, ACSBG2, PPM1E, GRIA3, SEMA6A, SLC15A1, NBEAL2, MCF2L, PAPOLG, IQGAP3, TMEM255A, DRP2, GABRB3, MAN1A2, RERG, POU3F1, LGR5, DUSP5, CLIC2, RAB21, A2ML1, CNOT4, NUFIP1, IRF2, AZIN2, MBP, SERGEF, LOXL2, RARRES2, PGM5, NCAPG2, CMKLR2, RSPH3, IFT88, LY75, ATP2B4, EMILIN2, ARSD, SHISA2, RGMA, ARFGEF3, CARHSP1, MAGI1, FOXL1, SNCG, XKR5, INHA, RGMB, PABPN1L, FBXO15, SLC5A1, MYOD1, KCNK17, YPEL2, MYOCD, TEC, GALNT14, CCNO, AQP3, TBC1D13, PIWIL1, PRSS23, CRYGN, CPEB1, LRRC34, ACSL4, DGAT2, AKR1D1, ARRDC4, RENBP, CCSER1, CTSB, CHST4, AAK1, ESRP1, ADAMTS6, CDCA8, MYORG, SUB1, RBP5, CD99L2, DCBLD1, STYXL2, MTMR9, CDC25A, CMKLR1, NEK5, HAPLN3, KCNQ3, PUM3, FLNC, MBNL1, RANBP2, ACTR5, PIK3AP1, GNA13, PLK3, ZNF707, FLNB, NANOG, TOP1, RNF152, DAB2IP, MCTP1, OBSL1, VAMP7, TMC7, ZNF503, TRB, POU2F3, TMEM61, ENHO, SPTLC2, BRCA1, FRMPD1, GAD1, TBC1D24, NCALD, SYT9, EPS15L1, CRHBP, H2AX, SMYD1, SLC7A3, MFGE8, JAZF1, NAA50, FYB2, TMEM139, SLC38A3, SEMA4G, GRIA2, NR4A2, FLRT3, ARMC2, RFX6, ARHGEF18, DNAJC6, PLPPR3, CFI, PLLP, ZAR1L, KRT18, OGDHL, PRKCB, TFPI2, TMEM106C, F10, SLC16A6, SNX5, SYT14, ATMIN, ILDR1, DHX58, ETNPPL, NDUFB7, PTGDS, TTPA, FAM181A, AMN, FRRS1, TLCD2, KCNC4, ST8SIA6, SLC2A14, PRIMA1, WIF1, ACOT12, GTF2A1L, ZYG11B, TCEANC, MCF2L2, SLC25A33, GNS, CENPI, MMP28, TRPV6, RGS7BP, NAA30, CBLN2, C4A, KCNMA1, CCDC180, SGPP2, PHYH, NOG, TUBE1, TMEM68, BMP5, NMNAT3, STK4, ABHD14A, TP63, MARCKS, RAB4A, SH2D4B, TMEM170B, XK, SGMS2, AFDN, RBPJL, ALS2, P2RY6, PDE9A, VILL, EXD1, PRELID3A, ECE2, KCNJ12, TMOD2, HTRA3, SHANK2, WDR47, COL17A1, MED1, IRX2, MBD3, KIAA1614, MTURN, FAM222B, CDH12, ADAM19, LRMDA, CLTCL1, PLXNA2, MOXD1, IRF6, SYNC, TLX1, GPAM, POLR3A, TMCC3, VCAN, PGRMC1, PRRG4, OSBPL3, PLB1, ZCCHC17, CD8B2, ANKDD1A, RPL22, HOXB4, MCOLN2, SEC14L5, MEI4, PLA2G4E, NTRK2, MIER3, AADACL4, SCN9A, PLEK, CASTOR1, TMTC1, ESPNL, ORC2, ASB9, RIMS4, SNX1, METTL8, DYM, SFT2D2, CHST14, UCHL1, AKAP19, CENPO, PRMT2IP, SSTR5, CA7, TIMM13, CARTPT, TNIK, RNPEPL1, TRIM2, IGFBP7, RPP25, ATG16L1, NECTIN3, PNP, SGK3, PLEKHG4, EBF4, OPN3, FANCB, DDX4, NOS1AP, KBTBD8, EML5, COL4A6, ORC1, PLEKHG4B, PICALM, ANKHD1, KCNT2, NME4, OLFML1, EMB, ABHD8, UAP1L1, TMEM150C, NCOA4, LHFPL3, GGNBP2, ABCA12, SNPH, BCL10, AGT, CDHR1, SECISBP2L, ADGB, DZIP1L, ANGPTL7, BRDT, CUZD1, ODF2L, MYO3A, FNDC3B, GRP, HAUS1, ACOT9, PBX4, NHSL1, VIPR1, CCK, GREB1L, SH3YL1, AP1S3, MKNK1, ADGRV1, ATP6V0A1, STXBP3, CRISPLD2, BNC2, ST8SIA2, SYT17, CERS6, HPRT1, MYO1E, DRGX, GATM, TAF4B, FLNA, FGF9, KRT8, QSOX1, CEP85, PRKCH, HIF1AN, IFNW1, ERC2, CUBN, PDE8B, LAT2, TMPRSS2, PPM1H, ADAD1, WFDC2, RBBP8NL, GSTT1, LENG9, DSCAM, B3GNT2, GM2A, SLC17A9, CIMIP1, FOXP1, WDR44, GLP2R, SOWAHA, ZFP36L2, GP1BB, COL5A1, SLC4A2, DPYSL4, RBP3, ALPL, SLC35E4, RPL26L1, MEIG1, MAOB, KIAA1191, APCDD1L, SEMA3A, SCN11A, CYP2J2, AK4, SSX2IP, CDR2, BTBD10, OGFR, MAL2, ST6GAL1, ABAT, AFG2B, CHAC2, GNAQ, SLC2A10, NADK2, LANCL2, TAT, PCSK2, CPZ, MAML2, SV2A, BPGM, LMNA, KLHL32, PPEF1, TOPORS, MKRN2, SF1, PNLDC1, STXBP4, DNAH12, CFC1, NEIL2, RAD51AP2, NBEAL1, CEL, RAB34, MYO1H, TRPA1, TMEM275, TTLL4, DLGAP2, GLB1L2, CFAP221, TRPS1, MYL6, HS3ST4, CCDC83, NPC1, LRP2, SACK1D, DPYS, SLC18B1, HOXA3, LOXHD1, PCDH8, SHISA4, EBF2, OTUD7A, GOLGA3, COL4A1, ELOVL4, DIO2, SNX10, BCL2L13, C7orf57, DPT, E2F7, DIPK2A, MEGF9, CACNG7, CXCR3, AGPAT4, ONECUT3, PLEKHA7, FOXO1, SYTL3, SOX9, ZNF385B, SGIP1, IMPDH1, USP37, ALKBH5, TBC1D14, GPR37, RGS19, DNAJC27, KCNH8, EVA1B, INPP1, BBS10, RAB27A, PTGS2, CPM, SLC7A4, ASB13, LAMC3, NBEA, MRAP2, MNX1, SFTPA1, CALHM4, CFAP43, SDC1, PACRG, HMOX2, AASS, DDX43, GGT5, GLRA2, DUSP4, ACAP2, CDH9, LNPEP, SLC1A6, VEGFA, AK5, CLGN, ARL6IP5, TBX4, BNC1, STK39, HS3ST1, ABCB1, THUMPD1, LNX2, SNX22, GRIN2B, VAV3, SPAG1, C14orf39, C17orf58, TMEM192, SLC25A38, FKBP9, MAFA, CNDP2, TAF1B, MYO3B, GAS2, ZNRF3, CKAP4, TDRD7, SLC6A9, ST6GALNAC2, DHRS12, CBFA2T3, GSTA4, BBS12, GMFB, SFRP4, CDKN1A, CRYBG1, S100A11, GPT2, DENND2D, HLA-DMA, KIF6, FADS6, SPATA6, PCDHB1, SPDYE9, SLC2A9, WNT16, TRAF5, GID4, JMJD6, TTC7B, COL28A1, MIMS2, CFAP44, RIPOR2, TPD52L1, ARMC9, RPL38, PSD3, SLCO4C1, VWC2L, GDF9, NEIL3, CDC20B, FN1, C8orf88, STBD1, NMI, RND2, TMEM63A, PDXK, USH1C, CRP, SYBU, TECTA, COLEC12, IL31RA, KCNE4, IL9R, UMODL1, MME, SRGAP3, DMRTB1, FBXO5, MLANA, KYNU, RBM38, LHX4, FHIP1A, IGF2BP3, TMEM35B, VPS26A, EZR, TSPAN4, MTUS1, KCNQ1, CTNNA3, LRRC1, RGL1, MAEL, NT5C1A, KIF23, ELAVL2, PROCR, LRRC72, TAC1, ARRDC1, PLSCR5, CALN1, SH3GLB2, CXCR4, RANBP17, DLGAP1, STAG3, SLC39A12, NPM3, TLL2, ESCO2, GABRA4, RYR3, TMPRSS9, ATCAY, CCDC3, UBE2O, RFX3, MTHFD2, NLK, UNCX, C12orf75, RIPOR3, FABP3, CRYM, LRRC38, RLN3, LRRIQ1, GCK, RPL29, LONRF1, RNF8, TGFB3, COMTD1, MPZL3, RLBP1, TRPC6, ADRA2C, KYAT3, AMDHD1, GALNT16, TET2, CHL1, DNAH5, PPP1R3B, SORCS3, PLTP, PLEKHF2, NDRG4, CSPG5, SNTN, LMTK1, UVRAG, HOXA5, PLAC9, SGK2, ADAMTSL2, DNAAF6, DNMT3B, LRRC8C, ELK3, OSMR, UPB1, DHRS11, EDA, CNGB1, AREG, DNAAF8, CD80, NICOL1, SLC25A42, BATF, MMP10, CLDN1, TBCD, SH2D6, MUC5B, GTSE1, DSTYK, CHRDL1, TGFBI, STIL, STK35, FGG, C1QTNF4, LTBP4, OLFM1, CERT1, SRPX2, HDAC10, FNDC5, MACC1, TAGLN2, PGBD5, MYOF, SUSD1, SLC39A14, ADGRD2, BMP3, CD24, FAM78B, SYTL5, QRFPR, NPTX2, CYP4A22, RXFP3, SYTL2, MCM10, RBPMS2, ENPP1, NGEF, HEBP2, EIF4ENIF1, SGSM3, AURKA, CTSA, ABCA4, SIDT1, MEIKIN, KLF10, IL9, FGF20, ZNF831, SOX5, PAX3, HUS1, FRMD5, SEPTIN8, TBXAS1, SNAP47, ARID3C, NOXO1, ABCA13, EDN2, SGO1, CKM, MEX3B, FGB, AMH, NTM, KRT7, CBL, PCNX2, GTF2E1, NEFM, GABRA2, ROR2, PABPC1L, PODN, NIPAL1, TDRD6, ADAMTS19, TCN2, GPX7, AFAP1L1, PLCXD2, BAIAP2L2, PTPRQ, ZBTB7C, PLD4, FOXD1, ITPRIPL2, ITGB6, GBP2, FBLN1, MAFG, PLIN3, TNFRSF8, SYT15, CCDC77, BAIAP2L1, MYBPHL, TOM1L1, SRSF5, ELAPOR2, CHAD, SAPCD2, SPO11, WWC1, RASSF6, RNPC3, EXO1, DCLK1, SLC26A7, ANKRD27, GLB1L, TRAF6, AHNAK, RPS21, MAPKAPK3, KCNA10, MYT1, TRPM1, CCDC78, WBP1L, ACKR5, SCRN1, AGTPBP1, TIPE3, SGK1, SUSD4, CDK6, HENMT1, PHACTR1, LAMP3, TCP11L1, DNTT, ZNF618, PNPLA4, MOCS3, TRAK1, ATP8A2, ASPNAT, PPP1R14D, RFNG, SELENOO, ECE1, CLDN2, SYT2, EFNA2, NEURL2, GLRX, SIRPA, WEE2, EDEM2, TCF21, SLC4A5, GPR149, TUBB3, PCSK6, RUNDC3B, DCLK2, TACR1, MED8, RAB6A, ENTREP1, FBXW10, DENND2A, PSIP1, COX6C, GABRG3, CCNE1, SHCBP1, SMIM44, MOS, PLA2G4F, DAZL, PYROXD2, BICRAL, RHBDL1, ESRP2, RGS16, ITGA10, BMP15, PCBP4, CNIH3, SHTN1, OR52K2, FKBP14, DYNC1LI1, DAB2, C2CD2, KDF1, ECRG4, SALL4, RPS28, TINAG, PTK7, RTKN, SPA17, ZNF48, ATOH7, MYPN, CCDC14, SNTG1, LRIT2, TMT1A, LVRN, ZIC3, HABP2, HORMAD2, RYR2, CBLN3, SYNDIG1L, RPL35A, ZNF783, LRATD1, ERBB2, CTSC, GRM1, DAPP1, SRMS, KNDC1, RNF182, KCNJ11, ATP10B, WDR17, RIOK3, TMEM125, STK10, TBPL2, RAB19, GPR137C, OPRM1, SLITRK1, SLC5A7, CABLES1, TDRD1, ARHGAP32, ARL2BP, SLC7A10, COBL, LITAF, TPCN1, MTCL3, BASP1, ASNSD1, STAB2, MAN2A1, YJU2B, COL1A2, PRRX1, JADE1, GDA, WNK2, PLCL2, PAM, HPSE, STAMBPL1, TPH1, SS18L1, SLAIN1, PELI3, CYP11B1, PODXL2, IRF9, KIF24, NKAIN4, TBXT, NDFIP2, TRAPPC11, REXO1, EPHA7, KCNK2, PLCH1, CLDN7, GPR139, EYS, TTK, TULP1, DOP1A, GABRA5, ZPLD1, CFAP96, HGFAC, PANX1, P4HA3, AK7, TAP2, GYS2, GCNT1, GJB6, FST, IDO2, BRINP1, PGM2L1, KCTD14, TFCP2L1, RPS27, PEA15, ARMC3, TRPM2, RSPO1, BIRC7, CA4, ASPA, NFXL1, C10orf90, SPDYA, CFAP47, LGALSL, FN3K, IL17RD, ALB, DNER, FMN2, GRHPR, SEMA3D, WNT5B, PIANP, ASZ1, ENGASE, WDR72, COLGALT2, RPS17, UPK1B, JAKMIP1, C5, ADAMTS10, PDZD2, NDUFB2, SYT1, NUDT13, SYT10, GPR141, CLMP, CMTM8, HTR2B, TMEM62, ESYT3, RBM47, C22orf39, FGL1, CPXM2, STK17A, TMEM120B, CCNB1, ITGA2, ACSL3, RCAN2, TMEM222, PARP12, CAPRIN2, MATN3, ME1, TXN, SLC26A1, FAM169A, FBN2, TIE1, ATPSCKMT, TADA2B, IPMK, POF1B, MIEF1, HPDL, DOCK11, ANKFY1, SYCP2L, SYNDIG1, TESC, PCDH15, ZDHHC18, CBR3, MR1, GCG, CIMAP1A, IL12A, KRT14, STC2, C1orf232, CEP57L1, RIC3, RBL2, TIMP2, CADPS2, SCG2, NFIA, CYBA, HECW1, FOXI1, DIAPH3, CTSK, TANC2, GSDME, IGSF9B, PTPRN2, GALNTL6, BSX, PPP1R17, TNNT1, SETBP1, IMPG1, C1orf115, PLEKHA3, ZNF34, TNKS, STARD4, ARSJ, ELMOD1, OPTC, RANBP3L, PIF1, NOL4, MAP3K3, ARX, SCD, CAVIN1, ZP3, UNC13A, NARF, CIT, DENND2B, CLDN23, PRKG2, ANXA2, RALB, CCNF, CCDC80, GRPEL2, PIK3R3, SLC66A1, CWH43, TMED6, MYCBPAP, DGKQ, SLC4A11, CD36, UMOD, LHX3, DTNA, KPNA7, FSTL1, SFRP5, UGT8, GLYATL3, TMEM184A, POMT2, DCLK3, RPL34, HSD17B3, NELL2, RPS24, KIF20A, SERPINA1, EFCAB5, B3GNT7, NEUROD1, HERC1, ICOS, RNF213, HS3ST3A1, GAS1, HSD3B1, CFAP92, PRR5, ULK1, LHX8, IQCM, GMNN, GLIPR2, SLC30A7, SMOX, RDH16, GRK7, FOXF1, SLC25A48, ANAPC1, TERT, BDP1, NID1, RIN3, FRMPD4, PTH2R, ARSA, RSPO4, SYT5, FAM167A, EED, INHBC, DNAJC5, NXPH2, TFAP4, CAPG, MMP17, RAB3IP, DOK4, SAMD8, MAP6, SMAD6, JAKMIP2, CCDC177, OGFOD3, TMEM169, ZNF512, MMEL1, GBP1, MSX1, RALY, TENT5C, RPS15, DTHD1, CLTRN, CYP17A1, PTBP2, SMC1B, ARMH4, GGA2, ATP9A, PFKFB4, HLA-DRB1, CHGA, GABRP, SLC24A3, SIX2, TTC39A, HRH2, CREB3L3, PCDH10, TEKT1, MGLL, UROS, ODAD2, JPH3, MUC4, CPSF4L, TBXA2R, ZNF395, CFAP97, RALGPS2, MAST4, KCNV1, RUNX1, GLUL, S100A10, SCUBE2, ZP2, VAT1L, GDF3, CIDEA, NGB, AMMECR1L, EFHC2, RPL27A, GRIK2, CFD, ITPKA, ZNF423, IRX1, MYL9, AP2A2, PRKCZ, DZANK1, CDKN3, LRP12, CUX1, ULK4, ZNF302, SOBP, DOCK4, TCAIM, IGFBP2, PPP1R1B, EPCAM, TP73, ZBBX, RAD51, B3GNT4, EPDR1, NPBWR2, KSR2, KRT80, KIFC3, FEZF2, CCDC181, GRIP2, HELZ, TRPC3, ARHGAP29, HOXB9, NEUROD4, PCDH9, RBP7, MPO, LRFN2, CERS1, CKB, CASS4, KMT5A, A2M, TNFSF13B, H1-10, PDGFD, TNFRSF25, SH3BGRL2, OLFML3, CENPM, SPTBN4, TRIM71, ARHGAP44, TMEM130, CFAP74, MTTP, PIGBOS1, BTG1, NOCT, ATXN2L, CHST15, TSPAN8, RAB35, UNC80, TCF4, PCDHB15, PCMTD2, KCNIP4, SLC67A1, PROKR1, USH2A, SELENOP, ENKD1, FKBP7, WNT10A, ADAM12, GRAMD1C, FOLR1, CAMK2B, POFUT4, B3GNT5, DNAH8, GRIN2C, LIPA, TMC5, TPTE2, FEV, TNFSF15, FBLN5, UBE2J2, ARHGAP11B, SEMA6C, CMTM4, CD79B, DIPK1A, TSPAN13, MTUS2, SERPINA3, MMAB, FMN1, NPY1R, FGR, CACNA1C, C6orf132, KLHL9, DEPDC7, SP9, TDRD9, DNAI1, CD163, IGSF5, ETV3, LIN28B, COL21A1, PLA2G15, EHBP1L1, PTGFRN, RORB, ATP9B, ASCL2, KCNK12, SATB2, SCAND1, DDC, KLHL27, MOSMO, KLHL20, ZC2HC1C, FAAH, EEF1A2, COL9A3, ELOVL3, KCNIP2, CILP, BPIFC, C6orf58, ITM2B, MPDZ, MEIOC, IGFBP5, GUCA2B, SGPL1, PASK, KIF26A, CNMD, VSX2, AKAP1, INCENP, NUP98, RYK, PTPN13, TBX20, ZBTB39, STIMATE, TLE4, CDHR2, ABCG4, BRD2, PPRC1, PTPRM, CTHRC1, SETMAR, MLPH, CAPN8, ZBTB47, IGDCC3, TMEM178B, CACNA2D2, NEU2, OIT3, RPL37, ASTL, HS3ST3B1, NHLH1, STON2, RNF14, HHATL, LEPR, VLDLR, GUCA1B, PTPN5, MYT1L, RPS29, STK31, MFAP2, PF4, KCNH1, FZD10, LRP3, GSC, ERBB4, NPTXR, SNX30, L3HYPDH, LGI2, SH3TC1, ADAMTS15, FBXL2, TMEM132E, CHD4, SPARC, NR5A2, RETREG1, PLS1, ADAMTS1, LARP4B, SLC13A5, KCNJ6, SYPL1, NEDD4L, MBLAC2, TMEM163

Column: Table_6.xlsx-Sheet1-node1
Genes (1277): RAP1A, IL33R, PROK2, LBP, LYPD1, SYT7, MYL2, BCL2L14, SHOC1, MMP7, GJB1, RIMBP2, GPNMB, DRAM1, PAQR5, ARPP21, EIF4E1B, PCDH15, MYL3, PLCB4, PLTP, IQGAP3, GALNT3, ADGRB1, ARHGAP15, GRXCR2, CD300LG, CCDC3, KCNH6, CTSK, SLC39A12, FBN2, RUNX2, NRXN1, IL1R2, ALDH1A3, STAT4, POU2F3, DSCAML1, RGS20, SIM1, CKS2, CACNG3, NR1H4, CSF2RA, NTS, BIN2, TLR5, FAM107A, GLT1D1, RGS18, NKX6-3, MYO3A, ESR1, FOXG1, GLDC, ELMO3, GMIP, TH, PYROXD1, NTN4, EYA1, DRD1, HACD4, PLXDC1, GPER1, IL18R1, LY75, ADGRA1, GALR1, DUOX2, PIK3R1, LY86, DLX3, RHO, MRTFB, CRHBP, CHAT, LRRTM3, RASGRF2, GNB5, CD14, GNAL, CRACD, HOPX, THSD4, CILP, GZMA, PRDM1, IKZF1, PAX3, BACH1, PTF1A, HAS2, GPR132, CLPP, MRC1, GLI2, DCSTAMP, NFIA, SLC16A9, CFAP92, SNCG, SLC30A2, CFAP263, CA4, EN2, F2RL2, CD80, DLL4, CXCL14, PDE1A, CNN1, TF, PLCB2, IL1RAP, MSMB, SCT, CNKSR1, GAP43, B3GALT2, PHF2, SERPINB10, SLIT2, CYP1A1, GFAP, ITGB2, EVI2A, HOXC6, COXFA4L3, RARB, CSGALNACT1, TMT1A, HTR1B, FAM184B, MLANA, OSBPL5, AKAP6, ASB12, MEIS1, RTN4R, GP9, CRNN, TFPI2, KCNT2, MAP2, CERS6, E2F1, F2RL1, ABCA13, KCNF1, CFH, CALCA, COL16A1, OPRL1, TRPC6, MOB3C, MEIS2, HSPB7, GRIN3B, AVPR1A, RUNX1, KLHL34, CDH7, H2AX, NRROS, GREB1, INPP5D, AHNAK2, RAB3C, NLGN1, CDCP2, PLPP4, MBNL2, CHRDL2, FNBP1, PLAT, LUZP2, CYSLTR2, STMN2, DMRT2, BMP5, CHRNA6, FCRL4, IGFN1, PKD2L2, FCGBP, BAAT, GDF9, IGDCC4, DCN, ENTPD8, HMGA2, CDH10, RICTOR, CSF2RB, GJB5, UBASH3A, RGS14, MEX3D, TP63, GDA, AGBL1, LDB2, EPC1, DPYS, OTX2, BDKRB2, MASP2, CREB5, CACNA1E, CNTNAP2, FGF12, PLA2G4B, TCF7L1, LAMA2, KRT17, CHRNA1, CSF3R, NFATC2, DOCK8, HAND2, FCN2, GPR183, PI15, CNTN4, CLIC2, KRT40, ENTPD3, COL21A1, LY6E, EEA1, SLC24A4, MASP1, RGS7, CITED2, DAB1, SLC1A2, KIAA1549L, C21orf58, CAV1, NCF2, CTSG, ARRDC3, SLC26A4, MATN3, HIGD2A, ITIH3, CD79B, C1R, CFAP74, STAB1, HOXC13, PRKN, CARD10, RUNX3, RASGRF1, IL2RB, SOX9, FABP4, ARPC1B, BATF3, ETV4, CYBB, CEL, SNTN, CSF1R, FOXF1, ABCA9, MECOM, CCNY, MAK, HOXB7, DOCK2, SLC8A3, PTPRC, SATB2, SCN1A, KCNU1, SOX5, BIRC5, STAT6, EGR2, CCNA1, SLC8A1, MAFB, TLR7, LCP1, COL9A1, ACKR5, HOXB5, CHODL, PCSK4, KCNG2, IL16, GAL, ARSI, GNAZ, HOXB6, HOXB8, ADGRB3, IRAG2, CDH4, GAS1, COMTD1, CD74, CDH13, ROBO2, CD40LG, P2RY10, ACP5, CD244, DACH2, ARHGAP17, F2RL3, LPP, C10orf71, DIRAS1, HIVEP3, AEBP1, SLC43A2, PENK, TESPA1, RNASE6, STK32A, CCNO, PECAM1, IRX2, EDNRA, EP400, POU4F2, SRL, AK9, COTL1, FILIP1, ASAP1, SCN5A, LYG2, SOX14, ANGPTL2, BANK1, MYO3B, CAB39L, FGFRL1, NKX6-2, STX19, TNFSF15, PCLO, KL, TBPL2, AKR1B10, MCOLN3, CDH22, ADAMTS17, SCN11A, EBF1, MGP, EGR4, LRRN3, CYP3A4, ADAM8, PROX2, GPR88, CDH20, RNF157, SP8, SLC26A1, S100A4, ALDH1A1, MYO1E, BRSK1, COL2A1, GRIK3, SHISA3, EPSTI1, HTR2B, ALKAL2, ALB, BNC1, MGAM, CD7, GPR139, KIRREL3, KNDC1, BDKRB1, MDGA1, KCNIP2, HSF5, DNASE2B, SH2D1A, FSTL5, CRTAM, CLDN2, GDF5, BCO2, SIX2, RHAG, SNAI2, BDNF, KAT2B, RSAD2, PROKR1, ACAN, OTX1, SFN, MATN2, GRIA1, NDNF, CAP2, POSTN, ADGRL4, GC, ADAMTS1, BNC2, SPTLC3, IGSF6, ASPA, BRINP3, CAMK1G, C7, LARP6, TPO, MX1, DES, MEOX2, DCTD, ATP5IF1, HSPB1, PLA1A, KCNMA1, CHRNA3, TLX1, PTAFR, SCN3A, FCHO2, FGF13, REN, KCNG4, TRPM6, DNAH7, THRB, IL2RA, BARHL2, ADAMTS15, FANCE, EPHA10, PSTPIP1, DHH, PTPN21, PLD1, HHIP, C1QC, PKDCC, MAD2L1, CREG1, MYO1H, CTSS, THY1, ARHGAP25, RAC2, HPGD, CAVIN3, ROR2, SOX7, DGKG, P4HA3, SPP1, PDLIM3, PGR, CLDN11, CNGB1, ELAVL4, F3, QRFPR, HTR1A, CCDC60, MN1, NPR2, C6, ADAMTS12, GABRA2, C8B, PROS1, CAV2, ANKRD39, HOXA2, MEF2C, SOX10, CORIN, IGSF9B, SRD5A2, AK7, KCNE3, ELFN2, CAPN3, HS3ST1, FHAD1, C1QL2, ERC2, SIGLEC1, HELT, IL12A, MYLK, CCDC80, ANOS1, FAM163A, ITPR2, LCP2, CENPO, CA13, SLC2A9, RASSF2, FHDC1, FGF18, ALG13, GOLIM4, GABRA3, HOXB3, GRID2, CD99, CD200R1, IRF1, BLK, COL27A1, AQP5, JUN, CCL1, AQP9, PRDM6, ERICH3, GRP, FST, MAP3K8, HPGDS, CAMK2B, KRT7, DPEP1, NTSR1, FGF2, INSYN2B, ITGA2B, LCAT, KCNQ4, ACTC1, EBF2, ALCAM, THBS2, JCHAIN, PDK4, ANO2, HHATL, GPR65, SLC5A8, FLRT2, ATP6V0D2, SORCS3, PPP1R36, LDB3, SCN4B, IMPA2, NMUR2, GPC3, BCL2A1, CCDC39, HEPHL1, CNRIP1, PDCD1LG2, ANKRD29, ENPP2, CHRNB4, CD180, DCLK3, DNAH9, HOXA13, EEF1G, KLF6, PKD2L1, SLC29A4, PCLAF, AP1S3, SOCS3, ADAMDEC1, HTR1E, KMO, CD28, RHBG, STX11, RIPK3, MARCO, GRAP2, SLC5A6, RLBP1, MPZ, CD5, LY96, FEZF2, BCO1, LCK, RAB11FIP2, FGF7, PABPC1L, BCAN, NMRK2, GCG, SLITRK6, CRISPLD2, TNFRSF18, CHRM4, FHL3, STEAP3, GCNT7, FN1, NPAS2, COMP, ATP2A3, ACVR2B, CENPA, CHRD, PLAC8, INSC, TMEM52B, DYNLT2, CRHR2, PPARGC1A, ALPL, CDKN2B, HOXA3, GDPD2, KPNA7, CD200, BOC, EGF, BFSP1, USH1C, IL12B, GAMT, MYOCD, NINJ2, KCNJ3, C6orf58, RYR2, COL17A1, BEST1, IL21R, IRF2, MT-ND6, ORC2, CFAP58, SYK, HMOX1, CHST4, FES, EXOC3L4, LHX9, AFF3, CD109, CTNNA3, PTGER2, MYB, MMP10, DPYSL3, GSTA3, LARP1B, KCNK13, AKAP12, GPR15, FRMD3, FGF1, C3AR1, GCM1, ANO4, FADS6, RGS5, CYTIP, S100A14, RND1, OGFRL1, GPR22, DENND1B, MMP16, LOXL2, ATF3, COL4A3, MLLT6, NRCAM, MMRN1, IRX5, RAX, NKX2-5, RIMS1, TREM2, SMAD7, RAB30, ADAD1, GREM2, FNIP2, CELF6, STK31, CA10, ANK2, EEF1A2, MYH15, ITGB1BP2, CLIC3, CMIP, LRFN2, ARID5B, MYH11, ENPP6, ENO2, ADAM33, SEZ6L, ATRAID, MMP13, DNAH1, MLNR, CACNA1B, PDE3B, LYVE1, CBLN2, SLC4A11, ADRA1B, BRINP1, MYOF, ADCY7, C1QA, FSTL3, EYA4, PRLR, MITF, CD48, ACSL5, CHRNA7, APOA1, HPSE2, CAVIN1, FMN1, PRC1, ADAMTS19, ASCL1, IFI27L2, MEP1A, TIMD4, MT-ND3, SELENOF, FOS, CD3E, NLRC5, ADGRV1, BLVRA, LIPA, MYO1F, EDA2R, EPHA4, KMT2E, MYO9A, MYL1, ANGPTL5, ECEL1, EHD4, RNF122, HBA1, NRN1, CXCR4, GZMK, RHOQ, NOBOX, LRRFIP1, IFIH1, RAMP2, ADAMTS20, ROCK1, COL13A1, CCDC78, CDC6, SASH3, CACNA2D1, GBP7, DMBT1, F5, HSD17B2, CCDC125, FSCN1, ARHGEF7, OLFM1, PLPP3, MAPK12, NFIL3, CRISPLD1, TK1, MCM2, FGG, DNAH8, GNLY, GPC2, IL12RB2, FGF10, PLEK2, CARD11, PLEKHH1, HOXA11, GRM1, MOCOS, MB, MEF2D, DNAI2, FLRT3, NPL, SOX18, HS1BP3, KIF21B, IFI30, C16orf96, COL24A1, S100A12, ARHGAP45, DLX2, DISP1, RTN4RL2, MYL4, CD248, EXOC3L1, GPR174, PRUNE2, RSPO2, TIMP2, GNG13, TWIST1, PRKAR2B, PLD5, CD1B, SOX2, FHIP1A, LPXN, GABRA1, PRDM14, PPP2R2B, ANXA8L1, P2RY13, TAL2, DISC1, RGCC, TDRD15, ESRRB, GRIN2A, HAPLN2, NFAM1, EGR1, CNTNAP5, NELL2, PARVG, GALR3, VAV3, LRP1B, JAG1, FCER2, CD36, PLEKHH2, HELZ2, CAMK1D, OPTC, LTK, CALML4, ARHGAP28, SLC16A3, ELFN1, CCL26, FAT4, SLC18A3, EPHA7, SOX8, KCNQ5, HTR2A, HOXA10, ENPP3, ARHGAP30, RARRES1, CBFA2T2, HTR6, KCNQ3, AGT, CACNG4, CIITA, MMP11, HAS3, COL15A1, APBB1IP, IL1RAPL2, CCL19, PLCD1, CADM3, CCDC102B, PINLYP, RGS16, CDH6, TAGLN, IRX4, LINGO2, NEFH, TOP2A, LMO3, LPO, RHOG, P2RY6, GCHFR, NPY1R, GPR34, LRRTM4, PAK5, DPP6, PAPSS2, FIGN, ITGB6, P2RX7, MAF, CNTFR, ACTN1, IHH, GPRC5B, AQP1, ANGPT1, PDE10A, ADGRG2, GREB1L, SLC30A8, UTS2B, ADGRD1, GATA5, ANKRD1, DGKB, NPPA, ABCA8, NEURL1, IGF2BP3, CYTH4, FOXF2, ABLIM3, SLC25A48, SPI1, CFC1, ACTG2, MEGF10, LECT2, NOXO1, TRPM8, LHX8, DTL, LUZP1, DUSP7, TTR, CFAP221, DHX58, PRSS35, MYRF, ELF3, LRRC52, BTC, CSPG5, IRX3, ABI3BP, PPP1R3A, EOMES, HAVCR1, DBX2, ALPK1, TMEM37, GPR12, GLI1, MAOA, GTF2A1L, SBSPON, DDX43, PTTG2, KCNK3, APOH, PLCG2, GRPR, NAALADL2, NT5E, CHGB, GPR153, RGS1, CACNA2D2, INHBB, EFEMP1, SLC37A2, DCX, CDH19, SGMS2, SLC6A15, CAMK2A, ATP10D, PTK2B, TAT, IL2RG, SLC6A14, LIN28B, BCL11B, WIF1, FGF4, OPRK1, CHGA, IRF5, PNLDC1, SST, SEMA5B, FAM114A1, CACNA2D4, GRB14, IFIT5, ITGB3, TAPBP, LMX1B, SLC16A12, NFATC1, CD83, GPR68, BEAN1, SCN9A, CGNL1, IL1RAPL1, ARHGAP27, CELF2, ATRNL1, MC3R, IL17REL, HTRA1, ADORA1, EML6, CBX7, PIEZO2, TLR4, FBP2, TUBA1B, KCND2, FREM1, NEUROD1, NLRC3, LVRN, GLI3, TRAT1, ZFP36L1, ALDH1L2, MUSTN1, PDE6B, KIF6, ASPNAT, CD44, BCL2L11, KIF26A, CX3CL1, GATA3, EDAR, ANPEP, FGF8, C1QB, IL15, HGFAC, GPR171, DLC1, LAPTM5, PTGER3, NTRK3, CTNND2, NADK, MGST3, HIPK2, SLC22A3, BCAS1, IL4I1, MCM3, TAFA2, FOLR1, MYO7A, PLAU, NINJ1, EPS8L2, RELN, SPTBN5, NFASC, GRM4, BMPER, CMBL, CPEB2, LGALS3, ABI3, GUCA1B, NCF4, P2RX2, PTPN6, ERBB3, ADAMTSL5, GABRA4, MATK, CD247, GKN2, SOX6, GDF7, SERPIND1, IL1R1, VIP, RGS6, COL28A1, PLEK, LRRTM1, SYNDIG1L, EHHADH, CDH18, LIPC, PKP1, EVA1C, SYT6, TCF7, ANXA1, EDN1, RASL10B, CRIP1, HOXC8, C1QTNF8, NFKBIE, DOK2, AMPD1, COX18, VSNL1, SH2D6, KCNIP1, ARSJ, CHL1, CYP26A1, PTPN22, KCNB1, NMUR1, TFAP2B, ADH1C, PTPN5, MYBPHL, PEA15, CCR2, IGF2BP1, AGTR1, RBP5, TDRD12, ADRB2, FRZB, ITGAD, SEMA3E, OLFML1, EHF, OTOGL, CTAGE1, EFHC2, GATA2, ALOX5AP, OPRM1, ADGRL2, PROCA1, RSPO1, BBOX1, KIF26B, TASL, RGS22, FZD9, ARHGAP6, SMC1B, ASS1, TBX18, NMNAT3, DGUOK, LHX6, ABCB5, LMBR1L, TNC, MADCAM1, BCL6, BICD1, CDHR1, DKK1, RXFP2, FOXE3, F8, ASPN, HCLS1, OTOS, FNIP1, CACNA2D3, BOLL, EXOC6, KCTD15, SLC26A3, FCER1G, MYO5B, COL6A6, KCNH4, TGFB1, BCHE, AGMO, IKBKE, SLC4A10, HOXD9, ADD3, POPDC1, POFUT3, CAMKK1, MYH7B, RGS19, EGR3, PTH2R, SALL1, MOG, BAIAP2L2, FGF11, TTBK1, SELP, ADAM12, CSTA, CTDNEP1, CNP, CARD9, ADCY8, GABRE, PLP1, CNTN1, SAMSN1, COL8A1, PTGS2, CKS1B, XIRP1, IL4, LRRC3B, CPB1, ADIPOQ, ASTN2, MELTF, GFRA1, LAMA3, ADAMTS5, C1S, ROR1, ELOVL3, CCR5, TRPC5, CLCA1, GPR149, PHEX, IKZF3, CLSTN3, VCAM1, DOC2B, NMU, ADAP2, ACTA1, AK5, KEL, BRD3, GPR37L1, KLHL6, PLLP, LAT2, UNC13C, F7, PKHD1, HOXA5, CD2, FXYD6, FAS, NPW, NEUROG1, PPP1R12A, MYT1, CALHM6, NPY5R, FAP, ISLR2, IYD, OCM2, CHAD, ITGA8
